Paper: PMC6120974
Source: Rummagene, which extracts columns of genes from supplementary tables. Genes are given as human symbols even where the study used another organism, and not in the table's order.

Column: fcell-06-00098.nxml--Unnamed_0
Caption: Table **2**  Upstream regulators of genes in the DLBCL stromal gene signature-1 and stromal gene signature-2DLBCL stromal-1 gene signatureTGFB1COLQBleomycinSPDEFTgf betaTGFB3TNFDLBCL stromal-2 gene signatureKLF2RosiglitazoneVEGFAPPARG10E, 12Z-octadecadienoic acidWNT3AMGEA5
Genes (48): ACTN1, ADAM12, BGN, CCN1, CCN2, CEBPA, COL13A1, COL16A1, COL1A1, COL1A2, COL5A1, COL5A2, COL6A2, COL6A3, COL8A2, CSF2RA, DCN, EFEMP2, EMP2, FAP, FBN1, FN1, GPNMB, HSPG2, IL1R1, ITGAV, ITGB2, KITLG, LAMA4, LAMB2, LAMB3, LOXL1, LTBP2, LUM, MFAP2, MMP14, MMP2, MMP9, PDGFC, PLAU, POSTN, SDC2, SERPINH1, SPARC, TGFB1I1, THBS1, TIMP2, VCAN

Column: fcell-06-00098.nxml--Upstream_regulator
Genes (10): COLQ, KLF2, OGA, PPARG, SPDEF, TGFB1, TGFB3, TNF, VEGFA, WNT3A
